Source: Rummagene, which extracts columns of genes from supplementary tables. Genes are given as human symbols even where the study used another organism, and not in the table's order.

Genes (7): ANGPTL6 C1QB C1QC COLEC11 SAA1 SERPINA3 VWF
Column: ijms-25-01967.nxml-Table_1-EV_Component

Paper: PMC10889219
